Paper: PMC11098130
Gene lists read by software from the paper's tables and supplementary files (Rummagene). Names were converted to human gene symbols, whatever the organism studied; row order is not kept.

Column: pnas.2322688121.sd01.xlsx-DMSO_Contact_vs_mono-id
Genes (969): AAK1 AAMP ABCA12 ABCA2 ABCA5 ABCC11 ABCG1 ABLIM3 ACAD11 ACADSB ACADVL ACLY ACSS2 ACTN2 ADAMTS4 ADIRF ADORA1 ADRA2A AFDN AFF1 AFF3 AGO3 AGPS AHCYL1 AHDC1 AHNAK AHR AIF1L AKAP11 AKR7A3 AMBP AMD1 AMIGO2 AMMECR1L AMOTL1 AMOTL2 ANK3 ANKRD36C ANKS1B ANKZF1 ANO8 ANP32A ANP32E AP1G2 AP3S1 APAF1 APH1A APOBEC3B AQP3 ARFGAP1 ARFGEF2 ARFGEF3 ARHGAP29 ARHGAP32 ARHGEF3 ARHGEF39 ARL1 ARMC7 ARPC2 ARPC3 ARRDC4 ARSJ ASAP3 ASF1A ASH1L ASPH ASPM ASS1 ASXL1 ATF2 ATF7 ATM ATOH8 ATOX1 ATP1A1 ATP2A3 ATP2B4 ATP5ME ATP6AP2 ATP8B1 ATP8B3 ATXN1 ATXN10 AURKA AUTS2 B3GNT9 B4GALNT2 BASP1 BAZ2A BCL2L2 BCOR BGN BICDL1 BIRC6 BLMH BLOC1S2 BLTP1 BLVRB BMP4 BNIP3 BPIFB2 BPTF BRCA2 BRD8 BRINP3 BRWD3 BUB1 BUB1B C14orf132 C17orf58 C19orf47 C1orf116 C1orf21 C8orf33 C9orf152 CA9 CABLES1 CACNA1D CACNG4 CALML5 CAMK2N1 CAMTA2 CAPN13 CAPN2 CAPN8 CAPZB CASD1 CASK CASP14 CBFA2T2 CBL CCDC159 CCDC183 CCNF CD59 CD82 CDC42SE1 CDCA8 CDH2 CDK1 CDK2AP1 CDK5RAP3 CDK6 CDKN2AIP CDR2 CDR2L CDV3 CDYL2 CEBPA CENPE CEP170 CEP250 CEP350 CEP85 CES4A CFAP20 CFL1 CHAF1A CHCHD2 CHCHD7 CHD6 CHML CHORDC1 CHPT1 CHSY1 CIC CKAP4 CKAP5 CLCA2 CLDN4 CLDND1 CLMN CLSTN1 CLSTN3 CLU CMTM6 CNBP CNN3 COL4A5 COL4A6 COX4I1 COX6C COX7B COXFA4 CPAMD8 CPNE7 CPT1A CRACR2B CRAT CREB3L1 CROT CSRNP2 CSTF2T CTBP2 CTSC CUEDC1 CUL3 CXCL8 CXCR4 CYBRD1 CYP1A1 DAG1 DAZAP1 DAZAP2 DBI DCAF7 DDAH1 DDX17 DECR1 DENND4A DENND4B DGKA DGKD DGKH DHCR7 DHRS2 DHX36 DIP2B DIXDC1 DKC1 DLX3 DMBT1 DMXL2 DNAJA4 DNAJB1 DNAJC6 DNASE1 DOC2A DOCK2 DOT1L DPYD DSP DSTN DTNA DUSP6 DYNC1H1 DYNLT3 E2F2 ECE1 ECHDC1 ECHS1 EDN2 EGR1 EID1 EIF4A2 ELF1 ELF3 ELMO2 EML2 ENAH ENO1 ENO2 ENTPD2 EOLA1 EPB41L1 EPB41L2 EPB41L4A EPG5 EPHA4 EPHX1 EPN3 EPS8 ERBB2 ERC1 ERH ERP27 ERRFI1 ESPL1 ESPN ESYT1 ETNK2 EXT1 F3 F7 FAM110B FAM216A FANCD2 FANCI FANCM FARP1 FASN FAT1 FBLN1 FBXO32 FDFT1 FDPS FECH FEN1 FGD6 FGFR2 FHIP1A FHIP2A FHL2 FJX1 FLII FLNA FLNB FLT4 FMOD FOS FOXO3 FOXO6 FRAT2 FREM2 FUT3 FYCO1 FZD4 G2E3 GABBR2 GATA2 GATD1 GBP2 GCLC GDF15 GDI1 GET3 GGA3 GHR GINS3 GLI3 GLO1 GLUD1 GLUL GMFB GNE GNPNAT1 GOLGA8A GOLGA8B GPC4 GRB2 GRHL3 GRK3 GSN GSR GSTM4 GTF3A GTSE1 H2AC21 H2AC6 H2AJ H2BC12 H2BC5 HACL2 HBEGF HCN3 HDAC6 HEBP1 HEBP2 HECTD4 HEG1 HERC1 HERC2 HEXIM1 HINT1 HIPK2 HIVEP2 HK2 HLF HMGB1 HMGCR HMGCS1 HMGN1 HMMR HNRNPAB HNRNPC HNRNPD HNRNPF HNRNPH2 HNRNPK HNRNPR HOOK2 HOXC11 HOXC13 HRAS HS6ST2 HSD17B7 HSPA1A HSPA1B HSPB1 HSPH1 HUWE1 ID1 ID3 IDS IER2 IER3IP1 IFITM2 IFRD1 IFT25 IGF2R IGFBP2 IGFBP3 IKBKB IL1R1 IL6R ILF2 INCENP INHBB INPP5J INTS2 INTS6 IPMK IQGAP2 IQGAP3 IRF6 IRS1 ITGA2 ITGA6 ITPR1 ITPR2 ITPR3 JDP2 JUNB JUP KALRN KANK2 KAT2B KAT6B KAZN KCND3 KCNK2 KCTD21 KDM5B KDM6B KIAA0513 KIAA1549 KIF14 KIF18A KIF18B KIF1B KIF1C KIF20A KIF23 KIF5C KLC4 KLF2 KLHL12 KMT2A KMT2B KMT2C KMT2D KMT2E KNL1 KNSTRN KPNA2 KREMEN2 KRT23 KRT8 KSR2 KYNU LAMB1 LAMB3 LAMC1 LCOR LENG8 LGALS1 LIMD1 LIPG LMBR1L LMLN LMNA LMO7 LPIN1 LPIN3 LPP LRATD2 LRCH4 LRIF1 LRIG1 LRRC31 LRRC4 LRRC42 LRRN1 LSM1 LSM14A LSM3 LSM5 LSS LURAP1L LY6E LYST MACC1 MACF1 MAFB MAGOH MAL2 MALT1 MAN1A1 MAP3K1 MAP3K5 MAP3K9 MAP6D1 MAPK11 MAPKBP1 MARCKS MARK1 MAST4 MATCAP1 MAZ MB21D2 MBD6 MBNL2 MBNL3 MBOAT2 MCM3 MCM3AP MCM4 MCM5 MCM6 MDH2 MDN1 MED13 MED13L MEF2C MEGF9 METRNL METTL3 MFSD2A MGAT4A MGST1 MGST2 MICAL3 MIF MINDY1 MIS18BP1 MISP MKI67 MKNK2 MLLT1 MLLT6 MLPH MMP13 MMP15 MOB4 MON2 MRNIP MROH1 MRTO4 MS4A7 MSH5 MSMO1 MSX2 MT-ATP6 MT-ATP8 MT2A MTCL2 MTERF4 MTMR11 MTSS1 MTSS2 MTURN MUC2 MUC5B MVD MVP MYBL1 MYCN MYLIP MYLK MYO10 MYO18A MYO5C MYOF MYPOP MYSM1 NAA50 NARF NAV1 NBEAL1 NCAM2 NCAPD2 NCKAP5 NCOA7 NDRG1 NDUFA1 NEDD4L NEMP1 NEURL1B NFAT5 NFIB NFIX NFKBIA NHERF2 NHS NIN NOTCH3 NPEPPS NPM1 NPR3 NQO1 NQO2 NRARP NRG3 NTN4 NTPCR NUDT3 NXPH3 NXT2 OAZ3 OBSCN OBSL1 ODF2L ONECUT2 ORAI3 OSGIN2 OSTC OTULINL P4HA1 P4HA2 PABPC1L PACS1 PAFAH2 PAK6 PALLD PAN2 PANK3 PARM1 PARP1 PARP4 PBXIP1 PCDH1 PCDH20 PCGF6 PCLAF PCLO PCNX1 PDCD4 PDLIM5 PDZRN3 PEBP1 PEG10 PELI2 PER3 PFKFB4 PFKP PGCKA1 PHC3 PHF8 PHGDH PHLDA2 PHLDB2 PIF1 PIGW PIK3IP1 PIM1 PIM2 PIP PIR PITPNC1 PITX1 PKD1 PLCD4 PLD6 PLEKHF1 PLK1 PLK3 PLPP4 PLXNA3 PNKD PNP PNPLA7 POFUT4 POLD4 POLE3 POLG2 POLH POLR2L POLR3A POMP PPARA PPARD PPFIA3 PPIA PPIB PPL PPME1 PPT1 PRC1 PRDM1 PRDX1 PRDX4 PRDX6 PRELID1 PREX1 PRICKLE1 PRICKLE2 PRR14L PRR15 PRR15L PRSS23 PRSS8 PSMA6 PSMB2 PSMD12 PSPC1 PSTPIP2 PTGFRN PTK6 PTP4A2 PTPN14 PTPRM PUF60 PUM1 PYGB QSOX1 RAB11FIP5 RAB13 RAB26 RAB30 RAB36 RAD23B RAD52 RALGAPA2 RAN RAPGEF3 RAPH1 RASL11A RASSF5 RBM23 RBM3 RC3H2 RCAN3 RCC1 RCCD1 RCN1 RDH10 RET RGL3 RHOB RHOQ RIGI RIMS3 RIPOR3 RNF138 RNF145 RNF213 RPL7 RPL8 RPS20 RRS1 RSRP1 RTL8B RTRAF RTTN S100A11 S100PBP S1PR3 SACK1D SAMD11 SCARB2 SCP2 SEC31B SEC61A1 SEC61B SELENOP SEMA3F SEMA4B SEMA6D SENP5 SERHL2 SERTAD4 SETX SFT2D2 SFXN3 SGCE SGO1 SGO2 SGSM3 SHOC2 SHPRH SIX1 SKA2 SLC12A2 SLC16A5 SLC1A3 SLC1A4 SLC1A7 SLC22A23 SLC24A3 SLC27A2 SLC29A2 SLC2A10 SLC30A1 SLC44A1 SLC4A11 SLC4A7 SLCO2A1 SLF2 SLFN5 SLIT3 SLX4 SMAD3 SMAD6 SMAD7 SMG1 SMPDL3A SMYD2 SNRPD2 SNRPE SOCS2 SOCS3 SOD1 SORD SPEN SPG21 SPNS2 SPRED2 SPTBN2 SQLE SREBF2 SRP14 SRP9 SRSF2 SSH2 SSU72 ST6GAL1 STARD5 STK26 STK40 STMN1 STMP1 STRN3 SUB1 SUGP2 SUMO1 SUMO3 SUSD2 SVIL SYNCRIP SYNE2 SYT12 SYTL2 SZRD1 TACSTD2 TAF7 TANC2 TAOK1 TAOK3 TARBP1 TBX3 TCAF1 TCF3 TDO2 TENM1 TENT4A TENT5B TEP1 TFB2M TGFB3 TGIF1 THBD THSD4 TICRR TIMP1 TK1 TKT TMC4 TMCO1 TMEM106C TMEM132A TMEM14A TMEM14B TMEM164 TMEM167A TMEM181 TMEM183A TMEM184B TMEM205 TMEM45A TMEM45B TMEM63C TMEM64 TMEM94 TMT1A TNC TNIK TNS2 TNS3 TOM1L2 TOP2A TOX3 TP53INP1 TP63 TPCN1 TPD52 TPR TPRN TRAM1 TRAM2 TRIB2 TRIM16 TRIO TRIP11 TRMT112 TROAP TRPV6 TSLIG3B TSPAN1 TSPAN4 TTBK2 TTC38 TTC7B TWF1 TXNRD1 TYMS TYRO3 UBE2C UBE2S UBE2V2 UBL3 UBL4A UBR4 UBXN7 UCHL1 UCK1 UCP2 UEVLD UHRF2 UNC5B UNG UQCR10 UQCRH UVSSA VASN VCP VDAC1 VEZF1 VPS13C VPS13D WDFY3 WNK1 WNT7B WSB1 WWC1 WWC3 WWTR1 XRN1 YEATS2 YPEL2 YWHAE ZBED3 ZBTB1 ZBTB2 ZBTB41 ZCCHC14 ZCCHC8 ZFC3H1 ZFHX2 ZFP36 ZFP36L2 ZFYVE1 ZMYND8 ZNF180 ZNF22 ZNF256 ZNF268 ZNF304 ZNF416 ZNF551 ZNF587B ZNF609 ZNF620 ZNF652 ZNF664 ZNF692 ZNF70 ZNF704 ZNF750 ZNF83

Column: pnas.2322688121.sd01.xlsx-NER_Contact_vs_mono-id
Genes (382): ABCA12 ABCC3 ABLIM3 ADAMTS1 ADIRF ADORA1 ADRA2A AFF3 AGPS AHCYL1 AHR AKR7A3 AMFR AMOTL2 ANK3 ANLN AQP3 ARFGAP1 ARFGEF3 ARMC7 ARRDC4 ASAP3 ASPH ASPM ATM ATOH8 ATP2A3 ATP8B1 ATXN7L3B AURKA AUTS2 B4GALNT3 BCL2L1 BLM BLVRB BMF BPIFB2 BRIP1 BRME1 BUB1 BUB1B C19orf47 CA8 CABLES1 CACNA1D CASD1 CCNA2 CCNB1 CCNF CD82 CDC42EP1 CDCA8 CDK1 CDK6 CEBPA CENPE CEP170 CERS2 CHAC1 CHMP3 CHORDC1 CHPF2 CHST11 CIP2A CKAP5 COL1A1 CPAMD8 CPNE7 CRAT CREB3L1 CTDSPL CYBRD1 DAG1 DAZAP2 DDAH1 DDIT4 DENND11 DEPDC1 DEPDC1B DGKH DLGAP5 DLX3 DMBT1 DNAAF2 DNAJA1 DNAJC6 DOT1L DUSP6 EDN2 EGLN3 EGR1 ELF3 ELMO2 EME1 ENAH EPB41L1 EPB41L2 EPHA4 EPHX1 EPN3 ERBB3 ERCC6L ERMP1 ESPL1 ESPN ETNK2 EXO1 F3 FAM177A1 FANCD2 FANCI FANCM FARP1 FBLN1 FBN1 FBXO32 FECH FGD5 FGFR2 FKBP9 FLII FMOD FRAT2 FREM2 FZD4 G2E3 GAA GALNT10 GATA2 GCLC GEN1 GLI3 GPRC5C GRHL3 GRK3 GSR GTSE1 H1-0 H1-2 H2AC6 H2BC12 H4C8 HEG1 HEXIM1 HMMR HOXC11 HOXC13 HSPA1B HSPA4L HSPA8 HSPB1 HSPH1 ID1 ID2 ID3 IFT25 IGFBP2 IGFBP3 IGFBP5 IGSF3 IL1R1 INHBB INPP5J INTS13 INTS6 IRS4 ITGA6 ITPKB JDP2 JUP KCNK2 KIF14 KIF15 KIF18A KIF18B KIF1C KIF20A KIF20B KIF23 KIF2C KIF5C KIFC1 KLB KLF2 KNL1 KNSTRN KNTC1 KPNA2 KRT23 LAMB1 LAMB2 LAMC1 LAPTM4A LIMA1 LIMCH1 LIMK2 LRATD2 LRIF1 LRRC42 LRRN1 LTBP1 LURAP1L LY6E LYNX1 MAFB MAMLD1 MAP3K5 MARCKS MB21D2 MCM8 METRNL MFSD2A MGST1 MKI67 MLLT1 MME MMS22L MPHOSPH9 MRC2 MSI2 MSX2 MTERF4 MTSS2 MTURN MUC2 MUC5B MYCN MYOF NAV1 NCAPD2 NCK2 NCOA7 NEDD4L NEMP1 NFKBIA NPR3 NQO1 NR1D2 NRARP NRG3 OBSL1 ONECUT2 OSGIN1 OTULINL PABPC1L PAQR5 PARP10 PARP4 PCDH1 PEG10 PFKFB3 PGCKA1 PHLDB2 PIP PITPNC1 PLA2G2A PLEKHA6 PLEKHF1 PLK1 PLPP4 PMEPA1 PNKD POLQ POLR1B PPARA PPARD PPT1 PRC1 PRRT3 PRSS22 PSAP PSD4 PTK7 PTP4A2 PTPN14 PTPRJ RAB36 RARRES1 RASL11A RBL2 RBM15B RCAN3 RDH10 RERG RGS3 RIMS3 RIT1 RND3 RNF145 RSRP1 RTN1 RXRA SACK1D SAMD11 SELENOP SERHL2 SERTAD4 SGO1 SGO2 SGPL1 SIX1 SLC16A5 SLC1A3 SLC24A3 SLC25A19 SLC27A2 SLC30A1 SLC44A4 SLC4A11 SLC4A7 SLCO2A1 SLF2 SLFN5 SLIT3 SMAD6 SMAD7 SMIM14 SOCS2 SOCS3 SP6 SPAG5 SPDL1 SPNS2 SPTSSB SQLE SQSTM1 STAMBPL1 STARD5 STOM STON1 SUMF1 SUSD2 SVIL TAOK3 TBX3 TCAF1 TEF TENM1 TENT5B TFF1 TICRR TKT TLE4 TMBIM6 TMEM164 TMEM37 TMEM86A TMSB4X TMT1A TNFRSF1A TNS3 TOP2A TOX3 TP63 TRAM2 TRIM16 TRIM29 TRIP13 TROAP TRPV6 TSPAN15 TSPAN4 TSPAN5 TTK TUSC3 TXNRD1 TYRO3 UBE2C UBE2T UNC5B WNT7B WWC3 YPEL3 ZFP36 ZFP36L2 ZMAT1 ZMYND8 ZNF263 ZNF395 ZNF549 ZNF703 ZNF704

Column: pnas.2322688121.sd02.xlsx-DMSO_Contact_vs_mono-id
Genes (200): ACTB ACTG1 ACTN1 ADAM15 ADGRG1 ADIRF AGR2 AKR1B10 ALDH3A1 ALDOC ANO1 ANXA1 ANXA2 ANXA8 ANXA8L1 ARHGDIB ASPH ASS1 AZGP1 BHLHE40 BLVRB BPIFA1 BPIFB1 C1R CASP14 CD164 CDH3 CDKN1A CDKN2A CDKN2B CEACAM5 CEACAM6 CLU CNN3 COL5A1 CRABP2 CSTA CTSB CTSC CYP4B1 CYP4Z1 CYTH1 DBI DDIT4 DEFB1 DHCR24 DTX4 DUSP1 DUSP4 DUSP5 ENO1 ERMP1 F3 FASN FBXO32 FGB FGFBP1 FHL2 FLNA FN1 FOS FOSB FOXA1 G6PD GABRP GCLC GDF15 GGCT GJB2 GLUL GOLM1 GPX2 H1-2 H2AZ1 HEG1 HES1 HIF1A HLA-B HLA-DQA1 HMGCS1 HNRNPA2B1 HOXB2 HPGD ID1 ID2 ID3 ID4 IDH1 IDI1 IFITM3 IFT25 ITGB4 ITGB6 JAG1 KLF5 KRT16 KRT17 KRT4 KRT5 KRT6A KRT6B KRT7 KRT81 LCN2 LDHA LGALS1 LOXL2 LURAP1L LY6E MAL2 MALL MARCKSL1 MGP MGST1 MMP13 MMP2 MMP7 MPC2 MSN MT1X MT2A MYL6 NANS NDRG1 NQO1 NR4A1 OLFM4 PADI2 PGD PGK1 PIGR PLAAT4 PMEPA1 PPP1R1B PRDX1 PRXL2A PTGES RAD21 RAI14 RASL11A RPL23 RPL31 RPL34 RPL35A RPL37A RPL38 RPL39 RPS12 RPS17 RPS18 RPS25 RPS27 RRM2 S100A10 S100A11 S100A14 S100A2 S100A8 S100A9 S100P SAT1 SCD SCNN1A SELENBP1 SEMA4B SERPINA3 SERPINA5 SERPINB3 SERPINB4 SFN SPINK8 SPP1 SRI SRP9 STMN1 SULF2 TAGLN2 TCIM TCN1 TGFBI TGM2 TIMP2 TINAGL1 TMED7 TMEM45A TMSB10 TMSB4X TNC TNFRSF12A TPI1 TSPAN1 TSPAN13 TUBA1A TUBA1B TUBA4A TUBB3 UPK3BL1 VEGFA VIM XBP1

Column: pnas.2322688121.sd02.xlsx-NER_Contact_vs_mono-id
Genes (208): ACTB ACTG1 ACTN1 ADIRF AGR2 ALDOC ANO1 ANXA1 ANXA2 ANXA8 ANXA8L1 ASS1 ATP1B1 AZGP1 BHLHE40 BPIFB1 C1R C1S CASP14 CCND1 CD164 CD82 CDKN2A CDKN2B CEACAM5 CEACAM6 CLDN1 CLDN4 CLU COL12A1 COL1A1 COL1A2 COL5A1 COTL1 CRABP2 CTSD CTSL CTSZ CXCL17 CYP4B1 CYP4Z1 CYTH1 DBI DDIT4 DEFB1 DMBT1 DST DUSP1 DUSP10 EHF ENO1 EPHX1 ERBB2 EXT1 F3 FAP FHL2 FLNA FN1 FOS FOSB FRMD3 FSTL3 FTH1 FXYD3 GGT1 GLUL GLYATL2 GOLM1 GPX2 GSDMB GSTM3 H1-2 H3-3A H4C15 HEG1 HES2 HEXB HIF1A HK2 HLA-DQA1 HLA-DRA HMGB3 HPGD HSP90AB1 ID1 ID2 ID3 ID4 IDH1 IER3 IFITM3 IGFBP3 ITGAV ITGB4 ITGB6 JAG1 JUN KLF5 KLK8 KRT17 KRT4 KRT5 KRT6A KRT6B KRT7 KYNU LCN2 LDHA LGALS1 LGALS3 LITAF LY6E MAL2 MALL MGST1 MLPH MMP13 MMP2 MMP7 MPC2 MSN MT1X MT2A MUC1 MUC20 MYEOV MYL6 MYO1B NANS NQO1 NUCLEOLIN ORMDL3 PADI2 PEBP1 PGD PI3 PIGR PLAAT3 PLAAT4 PMEPA1 PPP1R1B PPT1 PRR15L PRXL2A PSCA PSME1 PTGES RAB15 RAB25 RAI14 RARRES1 RASL11A RBP4 RGS2 RHOB RHOBTB3 RNF39 S100A10 S100A2 S100A7 S100A9 S100P SCNN1A SDC4 SECTM1 SELENBP1 SERPINA3 SERPINE1 SFN SLC15A2 SLC4A11 SLPI SP6 SPARC SRI SULT1A3 SULT1A4 TAGLN2 TGFB2 TGFBI TGM2 TIMP1 TINAGL1 TMC5 TMEM123 TMEM59 TMPRSS4 TMSB4X TNC TNFRSF12A TNS4 TP53INP1 TPI1 TPM1 TRIM31 TSPAN1 TSPAN8 TSTD1 TUBA1A TUBA4A TUBB TUBB3 VAMP8 VEGFA VIM VTCN1 XBP1

Column: pnas.2322688121.sd05.xlsx-Contact_vs_no_contact_DMSO-id
Genes (502): AAK1 AAMP ABCA12 ABCA5 ABCC11 ABLIM3 ACER3 ACOT4 ACSS2 ADAMTS1 ADORA1 AFDN AGPS AHNAK AHR AIF1L AKAP5 AKAP9 AMIGO2 AMOTL1 AMOTL2 ANKRD22 ANLN ANP32A ANTKMT ANXA2 AQP3 ARHGAP11A ARHGAP29 ARHGAP32 ARHGEF39 ARRDC4 ASAP3 ASNS ASPH ASPM ASS1 ATOSA ATP2A3 ATP8B1 ATXN1 AURKA AUTS2 B4GALNT2 B4GALNT3 B4GALNT4 BEND3 BGN BLM BLMH BPIFB2 BRWD3 BUB1 BUB1B BUB3 C14orf132 C1orf116 C1orf21 C9orf152 CA8 CA9 CABLES1 CACNA1D CACNG4 CADM1 CALML5 CAPN8 CASD1 CASK CASP14 CCDC86 CCNB1 CCNF CD59 CDC27 CDCA2 CDCA3 CDCA7 CDCA8 CDK1 CDK2AP1 CDKN1A CDKN2C CDR2 CDYL2 CEBPA CENPA CENPE CENPF CFL1 CHML CHST1 CIT CKAP2 CKAP2L CKAP4 CKAP5 CLMN CLU CNN2 CRAT CREB3L1 CTSC CTXN1 CYBRD1 DAZAP1 DBN1 DDAH1 DDIT4 DDN DGKA DGKH DHRS2 DIP2B DLGAP5 DMXL2 DNASE1 DOCK2 DPYD DSP DUSP6 DYNC1H1 EEF1A2 EEF1B2 EFNA3 ELF4 ELL2 ENAH ENO2 EPB41L1 EPB41L2 EPHA4 EPHB2 EPOP ERVMER34-1 ESPL1 ETNK2 ETV6 EXT1 EZH2 F3 FAM107B FAM110B FAM174B FANCD2 FANCI FARP1 FAT1 FBLN1 FBXO32 FGFR2 FLII FLNB FRAT2 FREM2 FRMD6 FUT3 FYCO1 FZD4 GAS2L3 GATA3 GBP2 GCH1 GDF15 GLI3 GLUL GNPNAT1 GPATCH4 GPSM2 GRINA GRK3 GRM4 GSN GSR GTSE1 H2AC6 H2BC12 HDGF HECTD4 HERC1 HERC2 HEXIM1 HGD HIPK2 HMGB1 HMGCR HMMR HNRNPD HS6ST2 HSPB1 HUWE1 ID1 ID3 IFI6 IFITM2 IFT25 IGFBP2 IL1R1 IL6R INCENP INHBB IPMK IQGAP2 IQGAP3 ISG15 ITGA3 ITGA6 ITPKB ITPR2 JUN KCND3 KCNK2 KDM5B KIAA0513 KIF11 KIF14 KIF18A KIF20A KIF23 KIF2C KIF5C KIFC1 KLHL12 KMT2A KMT2C KNL1 KNSTRN KPNA2 KRT8 KYNU LAMB1 LAMC1 LDOC1 LGALS1 LGALS3 LIPH LRRC31 LRRN1 LY6E LYST MACC1 MACF1 MAGED2 MAL2 MAN2A2 MAP3K20 MAP3K9 MARCKS MARVELD1 MB21D2 MBNL2 MDH2 MDN1 MEF2C MEST MFAP2 MGAT4A MIF MKI67 MMP13 MSMO1 MT-ATP6 MT-CO2 MTCL2 MTFR2 MTSS2 MUC2 MUC5B MVP MYC MYO10 MYOF NACC1 NCAM1 NDE1 NDRG1 NEK2 NES NEU1 NEURL1B NFIB NFIX NFKBIA NPNT NPR3 NR2F1 NRARP NREP NRG3 NT5C NTN4 NUDT3 NUSAP1 NXT2 OBSL1 ONECUT2 OSGIN2 P4HA2 PAK1 PARM1 PARP2 PARP4 PCBD1 PCDH1 PCLO PDLIM5 PEBP1 PEG10 PELI2 PERP PES1 PFKFB3 PGCKA1 PGGHG PHGDH PHLDA2 PHLDB2 PIF1 PIGW PIP PITX1 PLK1 PLK3 PLPP4 PLXDC2 PLXNA3 PLXND1 PNKD PNPLA7 POLD4 POLQ POU2F3 PPARA PPARD PPIB PPL PRC1 PREX1 PRICKLE1 PRICKLE2 PRODH PRR15L PSD3 PTGFRN PTK6 PTMA PTMS PTP4A2 PTPN14 PTPRM PUF60 RAB26 RAB30 RAB36 RACGAP1 RALGAPA1 RALGAPA2 RAP1GAP2 RAPH1 RASL11A RBM3 RC3H2 RCN1 REEP1 REPS2 RGS3 RIGI RIPOR3 RNASEL RNF145 RNF213 RPL12 RPL30 RPL8 RPS19 RPS6KA5 RRM2 RRS1 RSL1D1 RTN4RL2 RUVBL1 RYR2 S1PR3 SACK1D SAMD11 SCCPDH SCUBE3 SDC1 SDCBP SEMA3F SERBP1 SERHL2 SESN3 SESTD1 SFXN3 SH2D4A SHISA9 SIDT2 SIPA1L2 SKA1 SLC12A2 SLC1A3 SLC1A4 SLC1A7 SLC24A3 SLC44A4 SLC6A8 SLIT3 SLX4 SMAD6 SMTN SNX7 SOCS2 SOCS3 SORD SORL1 SOX12 SPAG5 SPC24 SPC25 SPNS2 SSB SSH2 ST3GAL5 ST6GALNAC2 STEAP3 STIL STK17B SUMF2 SUSD2 SYNE2 SYTL2 TAF7 TANC2 TBC1D8 TCF3 TDO2 TENM1 TEP1 TFAP2C TFF1 TGFB3 TGFBR3 TGIF2 THBD THSD4 TICRR TIMP1 TLE5 TMEM131L TMEM184B TMEM45B TMEM63A TMEM86A TMT1A TMX4 TNNT1 TNS3 TOM1L2 TOP1 TOP2A TOX3 TP53INP1 TP53INP2 TPCN1 TPX2 TRIB2 TRIO TRPV6 TSPAN1 TSPAN3 TTC7B TTF2 TTK TUBA1C TXNIP TYRO3 UBE2C UBE2E3 UBE2T UBL3 UBR4 UCP2 USP9X VPS13C VPS13D WDFY2 WDFY3 WDR43 WIPI1 WLS WNT7B WSB1 WWTR1 XDH YBX1 ZGRF1 ZMYND8 ZNF462 ZNF652 ZNF664 ZNF704

Column: pnas.2322688121.sd05.xlsx-Contact_vs_no_contact_NER-id
Genes (108): ABCA5 ABCC11 ADORA1 AHR AIF1L AMOTL1 AQP3 ARHGEF19 ARRDC4 ATP2A3 AURKA B4GALNT3 BCAS1 BGN BPIFB2 C1orf21 C9orf152 CACNA1D CACNG4 CLMN CLSTN2 CLU CNTNAP2 CREB3L1 CYP1B1 DDAH1 DPYD EGLN3 ELL2 ELMO2 ENAH EPB41L2 FBLN1 FBN2 FREM2 GDF15 GLI3 GPC4 GSR HGD IGFBP2 IGFBP3 JUN KCNK2 KIF5C KPNA2 KRT8 LAMB1 LRRN1 LTBP1 MARCKS MEF2C MTSS2 MUC2 MYOF NCAM1 NCAM2 NFE2L3 NFIX NPR3 NR2F1 NREP NRG3 NTN4 PARP4 PIP PLK2 PLXND1 PNKD POU2F3 PPARA PRICKLE1 PTK6 PTPN14 RAB36 ROBO1 S1PR3 SCUBE3 SEMA3F SERHL2 SLC1A3 SLC1A7 SLC24A3 SLC44A4 SNX7 SOCS2 SOX4 SPNS2 ST3GAL1 SYT12 TBC1D8 TDO2 TFF1 TGFBR3 TMEM45B TMT1A TNNT1 TOX3 TRAF5 TRPV6 TSPAN1 TTC7B UBE2C WLS WNT9A ZFP36L1 ZFP36L2 ZNF462
